Gene lists read by software from the paper's tables and supplementary files (Rummagene). Names were converted to human gene symbols, whatever the organism studied; row order is not kept.

Genes (52): TIMP3 TPX2 ASCL2 USP18 ATP9A TSPAN1 GMDS RETNLB ASAP1 FCGBP AKAP12 COLEC12 GALNT8 EPDR1 MGP CREB3L1 PLXDC2 STAT2 TAF4 MCUB PIK3AP1 TSPAN6 ZG16 HPSE MUC13 H2AJ QPRT WARS1 PCMTD2 IGFBP5 ASRGL1 TMC5 CA1 PLAGL2 SEMA5A TRIM59 PRICKLE1 HSD11B2 TNS3 CHGA CDCA2 TUG1 CD109 FRMD6 BDH1 CA2 TRIB2 CEP78 RBMS1 REG4 EXOSC2 VSIG2
Column: 12859_2020_3655_MOESM3_ESM.txt--GENE
Caption: c6} defining the six LP subtypes {C1, …, C6} are given in Additional file **3**  Additional file 3. LP CRC subtype centroids. Tab-separated-values text file containing the LP CRC subtype centroids

Genes (627): ZNF652 COL1A2 TBC1D9 STMN3 SGPL1 RHOF HNRNPH1 ALOX5 GMNN E2F8 CPS1 NKG7 PDK3 CDC14B VCAN FBXL16 KIF11 PREP HSD17B6 TOM1L1 SKA1 GBP4 SIDT2 CBR3 COLEC12 MEIS2 MYOF RNF125 POLR3G FLNA TNNT1 CXCL14 ANXA1 IGFBP5 ZNF521 NOSTRIN CBX5 IER5 MOGAT3 FBXO21 AOC3 HOXD1 CYP3A5 CHN2 EIF6 STING1 USP28 CFD ANO9 SCNN1A TPX2 TYMS AGR3 SPOCK1 DPYSL3 FOXO1 KIF15 CHST5 TRNP1 SPIN3 RBMS1 MSRB3 GNG4 TFF1 CACNA2D1 USP18 GPC6 NEK3 IFI6 NUFIP1 IL1R2 RASL11A MMP2 MYLK REG4 HMCN1 CARD6 TIFA CXCL10 BUB1 SLIT2 PTCH1 GNA15 TCEA3 CD274 IFI16 AEBP1 RAMP1 DPEP1 CENPM ZMYND8 RUNX1T1 TP53RK ARSJ NAP1L3 TAGLN PLCL2 GEM FBN1 CCDC80 DUOX2 SHROOM2 ARFGEF2 PPP3R1 GALNT8 COL5A2 CDC25A PPP1R3D COL6A3 MAP3K6 CTSK TPBG PPP1R3C TRIB2 SLC1A1 ZCCHC24 TWSG1 FSTL1 COL1A1 SGCE FANCD2 SYK APOBEC1 HMMR SLC9A7 SPATA2 RAVER2 CA12 ENPP3 SFXN1 ZBTB7C DCLK1 PNMA2 TSPAN6 SESTD1 ITLN1 ST3GAL4 AFAP1L2 QSOX1 MAPRE2 LUM RAB26 PBK PCLAF IL17RB THBS2 DOCK8 PBX1 SLC7A8 RNF144B TINAG GUCY1B1 CDK1 ZNF148 CNN1 BICC1 TENT5A ABAT PLA2G4A TGFB1I1 MIX23 CACNA2D2 SLC5A6 BMAL2 DEPDC1B PIGU HYAL1 PARD6B PDE1A TCN1 NOX1 PFDN4 BTN3A3 PCCA CDCA8 MUC4 SAMD12 SERPING1 TBX3 KCTD1 GZMB RASD1 NT5E S100A16 TRIM13 CDT1 INHBA TUBB2A GLT8D2 A1CF MERTK THBS1 COL8A1 FBLN1 FAM114A1 PTPRO ABCB1 CAPN9 PDE4B MIA3 ADRB1 DPT ZBTB20 HOXC6 SLC7A11 LBH LMO4 QPRT SACK1F SDR16C5 HJURP PTGER2 CXCL13 MB BCL2L15 RNF43 LHFPL6 PRC1 GTSE1 CRIP1 PRKCI RPL22L1 DDC NCAPG FNDC1 SPC25 COL3A1 TMEM47 THY1 SPIN4 RASAL1 LIMA1 MCM10 RAP1GDS1 ASRGL1 AXIN2 KRT7 RRM2 CEBPA SLC26A2 SLC26A3 GUCY1A1 RAD51AP1 MOXD1 ASPM TIPIN SERPINA1 MARVELD3 TMEM106B HSPA4L ECM2 KYNU AUTS2 PLAAT4 RAP2A ARID3A SAMD9L TRPM4 CADPS RBMS3 DQX1 SFRP4 TOP1MT DEPDC1 C4BPB MND1 ANKH ANTXR1 HIP1 POLE2 BRIP1 SCG5 PAK6 SLC5A3 SPATA18 IL15 BNC2 GRM8 RLN2 SPARCL1 APOL1 HTR2B PRF1 ADAMTS12 OIP5 RARRES2 MOCS3 CALML4 SLC27A2 MT1H STT3A MAP1B PTGIS CDCA2 ASCL2 RNLS CEP55 ACE2 B4GALT1 RHBDL2 NPDC1 ELAPOR1 RARRES1 MYB PURA SEMA3C VAV2 CALD1 LRRC31 ZNF367 TIMP2 KHDRBS3 PIK3AP1 BCAS1 ISX SSR3 EPDR1 FOSL2 ATP8B1 KLK12 HNF4G TOX SLITRK6 FZD5 LYZ FERMT2 SIRPA TFAP2A ADGRG6 EFEMP1 ERP27 CREB3L1 TCEAL7 CRYM CDC25C MORC4 RDX PLCB4 MFAP2 CD55 CTTNBP2 CTNNB1 NME7 HMGB2 MICB FN1 GNE PLA2G12B FARP1 ASPN MTA2 MCUB RETNLB LCN2 INO80D SULF1 SMC2 SPINK4 NFIB CASP2 PPP1R14C FITM2 ISLR DLGAP5 MYC MLPH EDNRA NR3C2 MYL9 NUP50 TNRC6B GNLY CENPK FRZB PROX1 AMFR PDLIM3 NR1D2 FBXO6 KIF18A PRELID3B CCNA2 CKS2 FOXA3 COL14A1 ZC3HAV1 SKP2 IL1RN NFS1 SAMD4B TTK DYNC1LI2 ZNF573 VANGL2 MRGPRF NR1I2 FIBIN CXCL12 MEIS1 AQP1 PRPF39 CDC7 UGT8 CDKN3 ADAMTS2 STAT1 HOOK1 DPM1 PTGER4 TNC PNLIPRP2 TM9SF4 KRT23 NAA15 SGK2 S100A13 AKAP5 JUN COL8A2 BGN CD9 TIMP3 CENPE SPON1 GREM1 KNL1 JAK2 VSIG2 DUOXA2 MRAP2 ISG20 SERPINF1 PSMA7 DAPK1 HDGFL3 CYP1B1 ADAM12 IGF1R KLHL32 PM20D2 GALNT7 RNF114 C2CD4A ASAP1 TNFAIP8 ACTA2 H2AJ ATOH1 PRAP1 GPR143 SSPN BAG4 FJX1 PIP5K1B RNASE4 CRISPLD1 RAD18 BIRC3 ST6GALNAC1 AGPAT4 POFUT1 ULBP2 ACOT8 TPM2 GATAD1 ATP9A AQP3 C1R NFIC C1S PRR11 CDHR1 PCMTD1 EPHA4 ANO1 KIF9 SAR1A FABP6 SLC18A1 MT1X B3GNT6 NUF2 COL15A1 S1PR3 SLC19A3 PPP1R14D CKAP2L CCN4 CLCA1 PPP4R1 CLDN11 CCNB1 UBE2C CCDC68 RAB32 PDE4D KMT5A COL5A1 SPDEF LMOD1 ZWINT RAB31 DNA2 KRTCAP3 RORC EREG LY6E BCL2L14 RNF183 TNS1 MDM4 KLK11 ARFGEF3 ITCH RABAC1 HBS1L STIL OSR2 GGH BOC PRELP PCOLCE SEC24D PSIP1 FBXO32 CORO2A GSN IGF2BP3 GPSM2 ZFPM2 HEPACAM2 PRR15 ROBO2 MN1 SCGB2A1 GAS1 CYTIP ALDH3A1 L1TD1 WARS1 PLAGL1 ATP2C2 BNIP3L CLCN3 PDSS1 PRR15L CDC42EP5 TNFAIP6 SERPINB5 HPSE IRF1 SYMPK TFF3 ARHGAP24 GZMA FERMT3 TMEM176A SFRP2 SDC2 PDE5A SLC1A7 ZNF704 NEXN PDGFC AGT ODC1 MGP TGM2 LDLRAD3 FUT4 CRYAB KLK1 KLF9 E2F7 OXCT1 AKAP12 STRN3 NEK2 CCNB2 RIMS3 CYP2B6 FXYD6 GALNT6 MBD1 TK1 HUNK CEP68 LYSMD2 RNF19B TFDP1 DDR2 BCAT1 PLN ASPHD2 PRICKLE1 BRI3BP SECTM1 GAS2L3 ANK2 CBFA2T3 RBP2 SEMA5A ZNF232 ATP2A3 HOPX RNF186 DUSP18 FAM3D PCDH7 ZNF514 MAD2L1 WWTR1 KCTD12 LOX BUB1B VAV3 PKP2 HSPB8 DUSP4 NUSAP1 NDN LXN AIF1L DCN ARMCX1 PGGT1B SLC13A3
Column: 12859_2020_3655_MOESM4_ESM.txt--GENE
Caption: subtypes {C1, …, C6} are given in Additional file 3 (and see Additional file **4**)  Additional file 4. CMS CRC subtype centroids. Tab-separated-values text file containing the CMS CRC subtype centroids

Genes (90): GSTA1 GCLC GSTT1 GLRX3 GSTT2B CRKL PDIA3 PDIA4 CYB5R1 TXNRD2 GPX7 GSTM4 GLO1 NOX1 TXN2 SRXN1 GSTT4 PDIA5 MGST3 SELENOK SELENOT NQO2 CYB5B SOD3 HAGH PDIA2 GSTM5 SELENOS PDIA6 TXNRD3 MSRB3 MSRB1 CYB5R2 GPX2 PRDX3 QSOX1 GPX5 GSTT2 MSRB2 PON3 NQO1 PRDX2 SELENOO TXNL1 XDH GLRX2 PON1 SOD2 TXNRD1 SELENOI GSTA2 GSTK1 PRDX1 GPX8 GPX6 CYB5R4 POR GSTM3 TXN SELENOH GSTO2 PON2 GLRX5 PRDX6 GSTZ1 SELENOM GCLM SOD1 SELENON GSTM1 GSTA3 SELP PRDX5 SELENOF TXNIP GSTM2 GLRX GSTO1 GPX4 GSR PRDX4 GPX3 GSTA4 P4HB GSTP1 CYB5R3 MGST1 SELENOV MSRA GPX1
Column: 12859_2020_3655_MOESM8_ESM.txt--Gene
Caption: Cytotoxic Anti-Tumor Prodrug Bioactivated by TrxR1/2. Submitted for publication. The collection of 101 genes (**8**)  Additional file 8. Oxidative stress response genes. List of 101 genes involved in oxidative stress response

Paper: PMC7382041
